Gene lists read by software from the paper's tables and supplementary files (Rummagene). Names were converted to human gene symbols, whatever the organism studied; row order is not kept.

Genes (9): CD74 TPM3 CD83 LRIG1 EZR SLC34A2 MYH9 TPR SDC4
Column: jco-42-2660.nxml-TABLE_3-ROS1_Fusion_Partner

Paper: PMC11272140
